Gene lists read by software from the paper's tables and supplementary files (Rummagene). Names were converted to human gene symbols, whatever the organism studied; row order is not kept.

Genes (6): FABP2, MUC2, SLC2A2, SOD1, TLR2, YWHAZ
Column: main.nxml-Table_3-Target

Paper: PMC12860363
